Paper: PMC5727720
Source: Rummagene, which extracts columns of genes from supplementary tables. Genes are given as human symbols even where the study used another organism, and not in the table's order.

Column: JHE2017-5740975.nxml--Target_gene
Caption: (GJB4), gap junction β6 (GJB6), tight junction protein 3 (TJP3), and claudin 3 (CLDN3) (**Table 2**)  Significant differences in gene expression between the biopaper and PET coculture systems at each time point. Genes with significantly higher expression on the biopaper and PET are shown in italic and bold formats, respectively. Genes with no expression on the biopaper or PET at any time are presented with dashesSPARCp = 0.02GFAPPDGFBp < 0.001p = 0.002p = 0.018OCLN—CDH5TJP1GJA1VCAM1
Genes (11): HSP90AB1, B2M, RPLP0, NONO, LDHA, GUSB, TFRC, GAPDH, ACTB, PGK1, HPRT1

Column: JHE2017-5740975.nxml--Unnamed_0
Genes (19): CLDN1, AGRN, PDGFRB, COL4A1, CLDN3, GGT5, PECAM1, TJP2, LAMA1, CLDN12, LAMA4, FGF2, CLDN5, GJB6, GJB4, LAMA2, LIF, AQP4, TJP3

Column: JHE2017-5740975.nxml--Unnamed_1
Genes (8): GJA1, SPARC, PDGFB, TJP1, VCAM1, GFAP, CDH5, OCLN
